Source: Rummagene, which extracts columns of genes from supplementary tables. Genes are given as human symbols even where the study used another organism, and not in the table's order.

Genes (33): ACTA2, APOC1, APOD, BEX3, CCL20, CCN1, CCN2, CXCL1, CYSTM1, DCN, DUSP1, HSPA1B, HTRA1, IGFBP5, IGFBP7, LGALS4, LUM, MGP, MIF, MT-ND3, NNMT, PON2, RARRES2, RGS5, RHOB, RNASET2, S100A4, SEC11C, SELENOM, SH3BGRL, SPARC, TIMP2, TSPAN8
Column: CAM4-12-17835-s002.xlsx-Table_S3-Table_S3_List_of_91_DEGs_detected_in_the_relapse_and_non-relapse_groups
Caption: (Applied Biosystems). The PCR primers used in the present study are listed in Table **S1**  Table S1. Table S2. Table S3. Table S4. Table S5. Table S6. Table S7. Table S8. Table S9. Table S10. Table S11. Table S12. Table S13. Table S14. Table S15. Table S16  Click here for additional data file

Genes (50): ADGRG1, ADM, ANXA8, ANXA8L1, APOL1, CDH3, CLDN1, COL17A1, DDR1, DGKA, DSC3, DSG3, DSP, DST, EGLN3, GPNMB, IFI16, IRF6, ITGA6, ITGB4, JUP, KRT14, KRT15, KRT19, KRT5, KRT6A, LAMB3, LAMC2, LRRC8A, LY6D, LYPD3, MX1, NDRG1, OAS2, OAS3, PKP1, PLAU, PTPRF, SEMA4B, SERPINB13, SERPINB5, SFN, SLC1A5, SLC2A1, TACSTD2, TNC, TNFSF10, TNS4, TP63, TRIM29
Column: CAM4-12-17835-s002.xlsx-Table_S3-Unnamed_4

Genes (31): APOBEC3A, CLDN3, EPCAM, EPHB2, ERBB4, FAT2, KRT13, KRT18, KRT6A, KRT6B, KRT6C, MACC1, RAB17, SERPINB13, SERPINB5, SPRR1A, SPRR1B, SPRR2A, SPRR2B, SPRR2D, SPRR2E, SPRR2F, SPRR2G, SPRR3, SPRR4, SPRR5, TGFB2, TGFBI, TP63, VLDLR, ZNF750
Column: CAM4-12-17835-s002.xlsx-Table_S7-Table_S7_A_list_of_32_characteristic_genes_analyzed_in_mRNA_clustering_analysis_from_Ref_7

Genes (13): ANXA8, ANXA8L1, CDH3, COL17A1, DSC3, DSG3, DSP, KRT14, KRT6A, LAMC2, LYPD3, PKP1, SFN
Column: CAM4-12-17835-s002.xlsx-Table_S11-Unnamed_1

Genes (26): ADM, APOL1, CLDN1, DGKA, DST, GPNMB, IFI16, IRF6, ITGA6, ITGB4, KRT15, KRT19, KRT5, LAMB3, LRRC8A, LY6D, NDRG1, SEMA4B, SERPINB13, SERPINB5, SLC2A1, TACSTD2, TNFSF10, TNS4, TP63, TRIM29
Column: CAM4-12-17835-s002.xlsx-Table_S11-Unnamed_4

Genes (18): ACTA2, APOD, CCN1, CCN2, DCN, HTRA1, IGFBP5, IGFBP7, LUM, MGP, MT-ND3, RARRES2, RGS5, SEC11C, SELENOM, SH3BGRL, SPARC, TIMP2
Column: CAM4-12-17835-s002.xlsx-Table_S11-Unnamed_6

Genes (15): APOC1, BEX3, CCL20, CXCL1, CYSTM1, DUSP1, HSPA1B, LGALS4, MIF, NNMT, PON2, RHOB, RNASET2, S100A4, TSPAN8
Column: CAM4-12-17835-s002.xlsx-Table_S11-Unnamed_9

Genes (8): ADGRG1, DDR1, EGLN3, MX1, OAS2, OAS3, PTPRF, SLC1A5
Column: CAM4-12-17835-s002.xlsx-Table_S11-Unnamed_10

Paper: PMC10524028
